Source: Rummagene, which extracts columns of genes from supplementary tables. Genes are given as human symbols even where the study used another organism, and not in the table's order.

Genes (11): CRB1 IMPDH1 PDCD2 PRPF31 PRPF8 RHO RP1 RP2 RP9 RPGR TULP1
Column: fpsyg-14-1141214.nxml--KC
Caption: Factor loadings from CFA with the initial model yielded acceptable loadings for all items (**Table 2**)  Factor loadings of initial model (48 items)RP1RP2RP3RP4RP5RP6RP7RP8RP9RP10RP11RP12RP13RP14RP15

Paper: PMC10126521
